Paper: PMC3505030
Gene lists read by software from the paper's tables and supplementary files (Rummagene). Names were converted to human gene symbols, whatever the organism studied; row order is not kept.

Column: v1.xml-Table_2-Gene; v1.xml-Table_3-Gene
Genes (15): ADH1B ALDH2 CCND1 CDKN2A CYP1A1 CYP2E1 ERCC2 GSTP1 MGMT MTHFR NAT2 OGG1 TMPRSS11A TP53 XRCC1

Column: v1.xml-Table_6-Gene
Genes (5): ALDH2 ERCC2 MGMT TMPRSS11A TP53
